Source: Rummagene, which extracts columns of genes from supplementary tables. Genes are given as human symbols even where the study used another organism, and not in the table's order.

Genes (5): C2, C3, C4A, C5, C6
Column: Beilstein_J_Org_Chem-20-1548-s001.pdf-0-Unnamed_1

Paper: PMC11250218
